Paper: PMC7136491
Source: Rummagene, which extracts columns of genes from supplementary tables. Genes are given as human symbols even where the study used another organism, and not in the table's order.

Column: Table_4.XLSX-Sheet1-row_names_tT
Caption: After differentially expressed IRGs analysis, 124 eligible IRGs were significantly differentially expressed (**Supplementary Table S4**)  The significantly differentially expressed genes  Click here for additional data file
Genes (123): ADA2, ADIPOQ, ADRB1, ANGPTL1, C3, C3AR1, C5AR1, CBLC, CCL19, CCR1, CCR5, CCR6, CCR8, CCR9, CCRL2, CD19, CD1D, CD22, CD247, CD28, CD3G, CD4, CD40LG, CD48, CD72, CD79A, CD79B, CD8A, CD8B, CHP2, CLEC4M, CR2, CSF1R, CSF3, CTLA4, CXCL1, CXCL13, CXCL14, CXCL17, CXCL6, CXCL9, CXCR4, CXCR5, CYSLTR1, DEFB1, EDN2, EDN3, EPGN, EREG, ESM1, FCGR3A, FGF10, FGF7, FGFR2, FGFR3, FLT1, FLT3, GHR, HAMP, HGF, HLA-DOA, HNF4G, IL10RA, IL17A, IL17F, IL1A, IL20RA, IL20RB, IL21R, IL22RA1, IL2RA, IL38, IL7R, INPP5D, ITGAL, ITGB2, ITK, KLRC1, KLRC2, KLRC4, KLRD1, KLRK1, LCK, LEPR, LHB, LIFR, LTB4R, MTNR1B, NCR3, NRG1, NTF4, NTS, OGN, PDCD1, PIK3CG, PNOC, PPBP, PRF1, PRKCB, PTGER2, PTPRC, RAET1E, RAET1G, RAET1L, RARB, SAA1, SDC1, SEMA3A, SH2D1A, SLIT2, SLURP1, SPP1, STC1, TNFRSF13B, TNFRSF17, TNFRSF9, TNFSF11, TNFSF13B, TNFSF15, TNFSF8, TSHR, UCN2, VAV1

Column: Table_1.XLSX-Sheet1-Symbol
Caption: from the ImmPort database,1 containing a total of 1534 IRGs (Bhattacharya et al., 2014) (**Supplementary Table S1**)  The list of immune genes  Click here for additional data file
Genes (1004): ACKR1, ACKR3, ACVR1B, ACVR1C, ACVR2A, ACVR2B, ACVRL1, ADA2, ADCYAP1R1, ADIPOQ, ADIPOR1, ADIPOR2, ADM, ADM2, ADRB1, ADRB2, ADRM1, AGRP, AGT, AGTR1, AGTR2, AIMP1, AKT1, AKT2, AKT3, AMBN, AMELX, AMH, AMHR2, ANGPT1, ANGPT4, ANGPTL1, ANGPTL2, ANGPTL3, ANGPTL4, ANGPTL5, ANGPTL6, ANGPTL7, AP3B1, APLN, APLNR, AR, ARAF, AREG, ARTN, AVP, AVPR1A, AVPR1B, AVPR2, AZGP1, AZU1, B2M, BCL10, BDNF, BID, BLNK, BMP1, BMP10, BMP15, BMP2, BMP3, BMP4, BMP5, BMP6, BMP7, BMP8A, BMP8B, BMPR1A, BMPR1B, BMPR2, BRAF, BRD8, BTC, BTK, C3, C3AR1, C5, C5AR1, C5AR2, CALCA, CALCB, CALCR, CALCRL, CALR, CAMP, CANX, CARD11, CASP3, CAT, CBL, CBLB, CBLC, CCK, CCL1, CCL11, CCL13, CCL14, CCL15, CCL16, CCL17, CCL18, CCL19, CCL2, CCL20, CCL21, CCL22, CCL23, CCL24, CCL25, CCL26, CCL27, CCL28, CCL3, CCL3L3, CCL4, CCL4L1, CCL5, CCL7, CCL8, CCN1, CCN2, CCR1, CCR10, CCR3, CCR4, CCR5, CCR6, CCR7, CCR8, CCR9, CCRL2, CD19, CD1A, CD1B, CD1C, CD1D, CD1E, CD209, CD22, CD244, CD247, CD28, CD320, CD3D, CD3E, CD3G, CD4, CD40, CD40LG, CD48, CD70, CD72, CD74, CD79A, CD79B, CD81, CD8A, CD8B, CDC42, CDK4, CDNF, CER1, CGA, CGB2, CHGA, CHGB, CHP2, CHUK, CIITA, CKLF, CLCF1, CLEC11A, CLEC4M, CMA1, CMKLR1, CMTM1, CMTM2, CMTM3, CMTM4, CMTM5, CMTM6, CMTM7, CMTM8, CNTF, CNTFR, CORT, CR2, CREB1, CRH, CRHR1, CRHR2, CRIM1, CRIPTO, CRIPTO3, CRLF1, CRLF2, CRLF3, CSF1, CSF1R, CSF2, CSF2RA, CSF2RB, CSF3, CSF3R, CSH1, CSHL1, CSPG5, CTF1, CTLA4, CTSB, CTSE, CTSG, CTSL, CTSS, CX3CL1, CX3CR1, CXCL1, CXCL10, CXCL11, CXCL12, CXCL13, CXCL14, CXCL16, CXCL17, CXCL2, CXCL3, CXCL5, CXCL6, CXCL8, CXCL9, CXCR2, CXCR3, CXCR4, CXCR5, CXCR6, CYSLTR1, CYSLTR2, DEFA1, DEFA3, DEFA5, DEFB1, DEFB104A, DKK1, EBI3, ECPAS, EDN1, EDN2, EDN3, EDNRA, EDNRB, EGF, EGFR, ENG, EPGN, EPO, EPOR, ERAP1, ERAP2, EREG, ESM1, ESR1, ESR2, ESRRA, ESRRB, ESRRG, FAM3B, FAM3C, FAM3D, FAS, FASLG, FCER1G, FCGR2B, FCGR3A, FCGR3B, FCGRT, FGF1, FGF10, FGF11, FGF12, FGF13, FGF14, FGF16, FGF17, FGF18, FGF19, FGF2, FGF20, FGF21, FGF22, FGF23, FGF3, FGF4, FGF5, FGF6, FGF7, FGF8, FGF9, FGFR1, FGFR2, FGFR3, FGFR4, FGFRL1, FIGNL2, FLT1, FLT3, FLT3LG, FLT4, FOS, FPR1, FPR2, FSHB, FSHR, FYN, GAL, GALP, GALR2, GALR3, GAST, GCG, GCGR, GDF1, GDF10, GDF11, GDF15, GDF2, GDF3, GDF5, GDF6, GDF7, GDF9, GDNF, GH1, GH2, GHR, GHRH, GHRHR, GHRL, GHSR, GIP, GIPR, GKN1, GLP1R, GLP2R, GMFB, GMFG, GNRH1, GNRH2, GNRHR, GPER1, GPHA2, GPHB5, GPI, GPR17, GPR32, GPR33, GRAP2, GRB2, GREM1, GREM2, GRN, GRP, GSK3B, GUCA2A, GZMB, HAMP, HBEGF, HCST, HDGF, HDGFL3, HFE, HGF, HLA-A, HLA-B, HLA-C, HLA-DMA, HLA-DMB, HLA-DOA, HLA-DOB, HLA-DPA1, HLA-DPB1, HLA-DQA1, HLA-DQA2, HLA-DQB1, HLA-DRA, HLA-DRB1, HLA-DRB3, HLA-DRB4, HLA-DRB5, HLA-E, HLA-F, HLA-G, HNF4A, HNF4G, HRAS, HSP90AA1, HSP90AB1, HSPA1B, HSPA1L, HSPA2, HSPA4, HSPA5, HSPA6, HSPA8, HTN3, HTR3A, HTR3B, HTR3C, HTR3D, HTR3E, IAPP, ICAM1, ICAM2, ICOS, IFI30, IFITM1, IFNA10, IFNA13, IFNA14, IFNA16, IFNA17, IFNA2, IFNA21, IFNA4, IFNA5, IFNA6, IFNA7, IFNA8, IFNAR1, IFNAR2, IFNB1, IFNE, IFNG, IFNGR1, IFNGR2, IFNK, IFNL1, IFNL2, IFNL3, IFNLR1, IFNW1, IGF1, IGF1R, IGF2, IGF2R, IKBKB, IKBKG, IL10, IL10RA, IL10RB, IL11, IL11RA, IL12A, IL12B, IL12RB1, IL12RB2, IL13, IL13RA1, IL13RA2, IL15, IL15RA, IL16, IL17A, IL17B, IL17C, IL17D, IL17F, IL17RA, IL17RB, IL17RC, IL17RD, IL17RE, IL18, IL18R1, IL18RAP, IL19, IL1A, IL1B, IL1R1, IL1R2, IL1RAP, IL1RN, IL2, IL20, IL20RA, IL20RB, IL21, IL21R, IL22, IL22RA1, IL22RA2, IL23A, IL23R, IL24, IL25, IL26, IL27, IL27RA, IL2RA, IL2RB, IL2RG, IL3, IL31, IL31RA, IL32, IL33, IL33R, IL34, IL36A, IL36B, IL36G, IL36R, IL36RN, IL37, IL38, IL3RA, IL4, IL4R, IL5, IL5RA, IL6, IL6R, IL6ST, IL7, IL7R, IL9, IL9R, INHA, INHBA, INHBB, INHBC, INHBE, INPP5D, INS, INSL3, INSL4, INSL5, INSL6, INSR, ITGAL, ITGB2, ITK, JAG1, JAG2, JUN, KDR, KIR2DL1, KIR2DL2, KIR2DL3, KIR2DL4, KIR2DL5A, KIR2DS1, KIR2DS3, KIR2DS4, KIR2DS5, KIR3DL1, KIR3DL2, KIR3DL3, KITLG, KL, KLRC1, KLRC2, KLRC3, KLRC4, KLRD1, KLRK1, KRAS, LACRT, LAT, LCK, LCP2, LECT2, LEFTY1, LEFTY2, LEP, LEPR, LGMN, LGR4, LGR5, LGR6, LHB, LHCGR, LIF, LIFR, LILRB3, LRSAM1, LTA, LTB, LTB4R, LTB4R2, LTBP1, LTBP2, LTBP3, LTBP4, LTBR, LYN, MALT1, MANF, MAP2K1, MAP2K2, MAP3K14, MAP3K8, MAPK1, MAPK3, MC1R, MC2R, MC3R, MC4R, MCHR1, MCHR2, MDK, MET, MIA, MICA, MICB, MIF, MLN, MLNR, MPL, MR1, MSTN, MTNR1A, MTNR1B, MYDGF, NAMPT, NCK1, NCK2, NCR1, NCR2, NCR3, NDP, NENF, NFAT5, NFATC1, NFATC2, NFATC3, NFATC4, NFKB1, NFKBIA, NFKBIB, NFKBIE, NFYA, NFYB, NFYC, NGF, NGFR, NMB, NMBR, NODAL, NPFF, NPPA, NPPB, NPPC, NPR1, NPR3, NPY, NR0B1, NR0B2, NR1D1, NR1D2, NR1H2, NR1H3, NR1H4, NR1I2, NR1I3, NR2C1, NR2C2, NR2E1, NR2E3, NR2F1, NR2F2, NR2F6, NR3C1, NR3C2, NR4A1, NR4A2, NR4A3, NR5A1, NR5A2, NR6A1, NRAS, NRG1, NRG2, NRG3, NRG4, NRP1, NRP2, NRTN, NTF3, NTF4, NTS, NUDT6, OGFR, OGN, OPRD1, OPRK1, OPRL1, OPRM1, OSGIN1, OSM, OSMR, OSTN, OXT, OXTR, PAK1, PAK2, PAK3, PAK4, PAK5, PAK6, PDCD1, PDGFA, PDGFB, PDGFC, PDGFD, PDGFRA, PDGFRB, PDGFRL, PDIA2, PDIA3, PDK1, PDYN, PENK, PF4, PF4V1, PGF, PGR, PGRMC2, PIK3CA, PIK3CB, PIK3CD, PIK3CG, PIK3R1, PIK3R2, PIK3R3, PIK3R5, PLAU, PLAUR, PLCG1, PLCG2, PLXNA1, PLXNA2, PLXNA3, PLXNA4, PLXNB1, PLXNB2, PLXNB3, PLXNC1, PLXND1, PMCH, PNOC, POMC, PPARA, PPARD, PPARG, PPBP, PPP3CA, PPP3CB, PPP3CC, PPP3R1, PPP3R2, PPY, PRF1, PRKCA, PRKCB, PRKCG, PRKCQ, PRL, PRLH, PRLHR, PRLR, PROCR, PROK1, PROK2, PSMB8, PSMC1, PSMC2, PSMC3, PSMC4, PSMC5, PSMC6, PSMD1, PSMD10, PSMD11, PSMD13, PSMD14, PSMD2, PSMD3, PSMD4, PSMD5, PSMD6, PSMD7, PSMD8, PSME1, PSME2, PSME3, PSPN, PTAFR, PTGDR, PTGDR2, PTGDS, PTGER1, PTGER2, PTGER3, PTGER4, PTGFR, PTH, PTH1R, PTH2, PTH2R, PTHLH, PTK2B, PTN, PTPN11, PTPN6, PTPRC, PYY, QRFP, RABEP1, RABEP2, RAC1, RAC2, RAC3, RAET1E, RAET1G, RAET1L, RAF1, RARA, RARB, RARG, RASGRP1, RASGRP3, REG1A, RELA, RELB, RETN, RETNLB, RFX5, RFXANK, RFXAP, RHOA, RLN1, RLN2, RLN3, RNASE2, ROBO1, ROBO2, ROBO3, RORA, RORB, RORC, RXFP1, RXFP2, RXFP3, RXRA, RXRB, RXRG, S100A6, S1PR1, S1PR2, SAA1, SBDS, SCG2, SCGB3A1, SCT, SCTR, SDC1, SDC2, SDC3, SDC4, SECTM1, SEMA3A, SEMA3B, SEMA3C, SEMA3D, SEMA3E, SEMA3F, SEMA3G, SEMA4A, SEMA4B, SEMA4C, SEMA4D, SEMA4F, SEMA4G, SEMA5A, SEMA5B, SEMA6A, SEMA6B, SEMA6C, SEMA6D, SEMA7A, SH2D1A, SH2D1B, SH3BP2, SHC1, SHC2, SHC3, SHC4, SLC10A2, SLIT1, SLIT2, SLURP1, SORT1, SOS1, SOS2, SPP1, SST, SSTR1, SSTR2, SSTR5, STC1, STC2, SYK, TAC1, TACR1, TAP1, TAP2, TAPBP, TAPBPL, TEC, TEK, TG, TGFA, TGFB1, TGFB2, TGFB3, TGFBR1, TGFBR2, TGFBR3, THBS1, THPO, THRA, THRB, TIE1, TNC, TNF, TNFRSF10A, TNFRSF10B, TNFRSF10C, TNFRSF10D, TNFRSF11A, TNFRSF11B, TNFRSF12A, TNFRSF13B, TNFRSF13C, TNFRSF14, TNFRSF17, TNFRSF18, TNFRSF19, TNFRSF1A, TNFRSF1B, TNFRSF21, TNFRSF25, TNFRSF4, TNFRSF6B, TNFRSF8, TNFRSF9, TNFSF10, TNFSF11, TNFSF12, TNFSF13, TNFSF13B, TNFSF14, TNFSF15, TNFSF18, TNFSF4, TNFSF8, TNFSF9, TOR2A, TRH, TRHR, TRPC4AP, TSHB, TSHR, TSLP, TUBB3, TXLNA, TYMP, TYROBP, UBR1, UBXN1, UCN, UCN2, UCN3, ULBP1, ULBP2, ULBP3, UTS2, UTS2B, VAV1, VAV2, VAV3, VDR, VEGFA, VEGFB, VEGFC, VEGFD, VGF, VIP, VIPR1, VIPR2, XCL1, XCL2, XCR1, ZAP70

Column: Table_6.XLSX-Sheet1-Variable
Caption: logistic analysis, only eight IRGs had a significant diagnostic value for melanoma metastasis risk (**Supplementary Tables S6**)  The results of univariate logistic analysis  Click here for additional data file
Genes (102): ADA2, ADRB1, ANGPTL1, C3, C3AR1, C5AR1, CBLC, CCL19, CCR1, CCR5, CCR6, CCR8, CCR9, CCRL2, CD19, CD1D, CD22, CD247, CD28, CD3G, CD4, CD40LG, CD48, CD72, CD79A, CD79B, CD8A, CD8B, CLEC4M, CR2, CSF1R, CTLA4, CXCL1, CXCL13, CXCL14, CXCL9, CXCR4, CXCR5, CYSLTR1, DEFB1, EDN2, EDN3, EPGN, ESM1, FCGR3A, FGF10, FGF7, FGFR2, FLT1, FLT3, GHR, HAMP, HGF, HNF4G, IL10RA, IL20RA, IL20RB, IL21R, IL22RA1, IL2RA, IL7R, INPP5D, ITGAL, ITGB2, ITK, KLRC1, KLRC2, KLRC4, KLRD1, KLRK1, LCK, LEPR, LHB, LIFR, LTB4R, NCR3, NTF4, OGN, PDCD1, PIK3CG, PNOC, PPBP, PRF1, PRKCB, PTGER2, PTPRC, RAET1E, RAET1G, RARB, SDC1, SEMA3A, SH2D1A, SLIT2, SPP1, TNFRSF13B, TNFRSF17, TNFRSF9, TNFSF11, TNFSF13B, TNFSF15, TNFSF8, VAV1

Column: Table_7.DOCX-0-Symbol
Caption: eight IRGs had a significant diagnostic value for melanoma metastasis risk (Supplementary Tables S6, **S7**)  Coefficients of immune genes in the multivariate logistic analysis  Click here for additional data file
Genes (7): C3AR1, CD1D, FCGR3A, FLT1, IL20RB, LTB4R, PPBP
